Paper: PMC5054343
Gene lists read by software from the paper's tables and supplementary files (Rummagene). Names were converted to human gene symbols, whatever the organism studied; row order is not kept.

Column: 10.1074_M116.060145_mcp.M116.060145-4.xlsx-Expressed_Ligand-receptor_pair-Ligand
Caption: Supplemental Data
Genes (219): ADCYAP1 ADM ADM2 AGT ALOX5AP ANGPT1 ANGPT2 ANGPT4 ANGPTL1 ANXA1 APP AREG ARF1 ARHGDIB BDNF BID BMP10 BMP15 BMP2 BMP3 BMP4 BMP5 BMP6 BMP7 BMP8A BMP8B BTC BTLA C3 C5 CALCA CAMP CCL11 CCL19 CCL2 CCL22 CCL23 CCL24 CCL3 CCL4 CCL5 CCL7 CD36 CD40LG CD55 CFLAR CHGA CLCF1 CNTF CNTN1 COL1A1 COL2A1 COL4A1 COPA CRLF1 CSF1 CSF2 CSF3 CTF1 CTNNB1 CXCL10 CXCL11 CXCL12 CXCL13 CXCL16 CXCL2 CXCL5 CXCL6 CXCL8 CXCL9 DLK1 DLL1 DLL3 DLL4 EDN1 EDN2 EDN3 EFNA1 EFNA2 EFNA3 EFNA4 EFNA5 EFNB1 EFNB2 EFNB3 EGF EPGN EREG F2 FASLG FGA FGB FGF1 FGF10 FGF11 FGF12 FGF13 FGF14 FGF16 FGF17 FGF18 FGF2 FGF3 FGF4 FGF5 FGF6 FGF7 FGF8 FGF9 FLT3LG FN1 GAS6 GDF2 GDF9 GDNF GH1 GHRH HBEGF HEBP1 HGF HSP90AB1 HSPD1 HTT IAPP ICAM1 IFNA1 IFNA2 IFNB1 IFNG IGF1 IGF2 IL10 IL11 IL13 IL15 IL16 IL18 IL1A IL1B IL1RN IL2 IL3 IL37 IL4 IL5 IL6 IL7 IL9 INHA INHBA INHBB INHBC INS INSL3 JAG1 JAG2 KITLG KNG1 LIF LTA LTB MDK MST1 NGF NPPA NPPB NPPC NPVF NRG1 NRG2 NRTN NTF3 NTF4 OSM OSTN PDGFA PDGFB PDGFC PF4 PGF PPBP PROS1 PSAP PTH PTHLH PTN RAC1 RAC2 RAC3 RARRES2 RB1 RGS2 RPS19 SAA1 SCT SPP1 TCN1 TGFA TGFB1 TGFB2 TGFB3 TIMP2 TIMP3 TLR2 TLR4 TNF TNFSF10 TNFSF11 TNFSF13 TNFSF14 VCAM1 VEGFA VEGFB VEGFC VEGFD VIP VTN VWF YARS1

Column: 10.1074_M116.060145_mcp.M116.060145-4.xlsx-Expressed_Ligand-receptor_pair-Receptor
Caption: Supplemental Data
Genes (273): ABL1 ACHE ACKR3 ACVR1 ACVR1B ACVR2A ACVR2B ADAM17 ADAMTS13 ADCY5 AGTR2 ALDH2 ALK ALOX5 AR ATP5F1C AURKB AXL BCR BDKRB1 BDKRB2 BMPR1A BMPR1B BMPR2 BTK C3AR1 C5AR1 C5AR2 CARM1 CASP1 CASP10 CASP2 CASP3 CASP4 CASP7 CASP8 CCR1 CCR10 CCR2 CCR3 CCR5 CCRL2 CD4 CD40 CDC42BPG CDK2 CDK4 CDK9 CELSR1 CFB CHEK1 CHEK2 CHRM3 CHUK CIT CMKLR1 CMKLR2 CNTFR CPB2 CPN1 CRCP CREBBP CSF1R CSF2RA CSF2RB CSNK2A1 CSNK2A2 CSNK2B CTSD CXCR1 CXCR3 CXCR4 CXCR5 CXCR6 DDR1 DHFR DMPK DNMT1 DNMT3A DPP4 DPP8 EDNRA EDNRB EGFR ELANE EP300 EPHA1 EPHA2 EPHA3 EPHA4 EPHA5 EPHA7 EPHA8 EPHB1 EPHB2 EPHB3 EPHB4 EPHB6 ERBB2 ERBB3 ESR1 F11 F2R F5 F8 FAS FER FGFR1 FGFR2 FGFR3 FGFR4 FGR FLT1 FLT3 FLT4 FN1 FPR1 FPR2 FRK FYN GFRA1 GFRA2 GHR GPR37 GPR37L1 GSK3B HDAC1 HDAC2 HDAC4 HDAC6 HNF4A HSP90B1 HSPA4 HSPA8 HSPB8 HSPD1 IDE IFNAR2 IFNGR1 IGF1R IGF2R IKBKB IL10RB IL13RA1 IL18R1 IL18RAP IL1R1 IL1R2 IL2RG IL3RA IL4R IL6R IL6ST INSR ITGA2B ITGA5 ITGAD ITGAL ITGAM ITGAX ITGB2 ITGB6 ITK KALRN KAT2A KAT2B KAT5 KDM1A KDM4A KDM5A KDR KIT KLK6 KLKB1 KMT2A KMT2D LATS1 LCK LIFR LTBR LYN MAP3K10 MAP3K3 MAPK14 MAPK6 MAS1 MERTK MET MKNK1 MMP14 MMP2 MMP9 MST1R NGFR NOS2 NOTCH1 NOTCH2 NOTCH3 NOTCH4 NPR1 NPR2 NPR3 NR3C1 NR5A1 NRP1 NTRK3 NTSR2 OSMR PAK1 PAK2 PAK3 PDGFRA PDGFRB PIK3R1 PIK3R2 PIK3R3 PLAT PLCB2 PLD2 PLG PPARG PRCP PRDM2 PRKCA PRKCB PRKCG PRMT2 PROC PSEN1 PTH1R PTK2 PTPRB PTPRC PTPRF PTPRG PTPRJ PTPRK PTPRO PTPRS PTPRZ1 RAF1 RAMP1 RAMP2 RARA RXFP2 RXRA SETD2 SLC25A11 SLC25A36 SMARCA4 SMYD2 SRC SUV39H1 SYNJ2 TAF1 TEK TGFBR1 TGFBR2 TGFBR3 TIE1 TNFRSF10B TNFRSF10D TNFRSF11A TNFRSF11B TNFRSF14 TNFRSF1A TNFRSF1B TNFRSF21 TRIO TSHR TYRO3 VEGFA VIPR1
